Source: Rummagene, which extracts columns of genes from supplementary tables. Genes are given as human symbols even where the study used another organism, and not in the table's order.

Genes (14): AKT1, EGFR, EPHB4, ERBB2, FLT3, IGF1R, INSR, MET, NUAK1, PLK1, PLK4, PTK2, SRC, TEK
Column: marinedrugs-11-03209.nxml--Protein_kinase
Caption: exhibit promising selectivity over the other PK enzymes tested as part of the panel (**Table 1**)  IC50 values (µM) of compounds 1 and 5 in a panel [21] of 24 therapeutically relevant PK targets (- indicates no significant PK inhibition was observed at a compound concentration of 100 µM)AKT1ARK5Aurora-AAurora-BB-RAF-VECDK2/CycACDK4/CycD1COTEGFREPHB4ERBB2FAKIGF1RSRCVEGF-R2VEGF-R3FLT3INSRMETPDGFRβPLK1SAKTIE2CK2a1

Paper: PMC3806475
